Paper: PMC10104878 (part 21 of 99)
Source: Rummagene, which extracts columns of genes from supplementary tables. Genes are given as human symbols even where the study used another organism, and not in the table's order.

Column: 41419_2023_5788_MOESM3_ESM.txt--Unnamed_81
Caption: on five independent GBM expression datasets for all the human TFs [33] (Supplementary Table **S2**)  Supplementary Table S2
Genes (962): SLC25A37 FXYD3 ONECUT1 HSF1 MYG1 NUP153 FUBP3 BIVM PCNX4 RAX2 ZNF277 EPN1 KANSL1 CNPY3 PRRC2B RC3H1 TVP23B DLX4 TFB1M GRM6 LCMT2 NOVA2 POLR1C CIB3 DEPDC5 TFEB IL1RAPL1 LANCL1 WNT6 DOCK2 ZYG11B RHAG PNLIP CXCR5 KAT5 STAT3 CYP2A7 SPIN1 C1GALT1C1 EVI5L PALMD ATXN3 PIP5K1C NPNT DDX42 FOXC1 LBH CEACAM1 STMN2 TTC9 UTS2R BLK ANKS3 COL15A1 GRIA3 MXI1 RHOBTB3 PCNX2 CSMD1 ZNF83 HDAC9 GORAB THAP3 TIMM17B SOCS1 APOA1 MRTFA DNAH3 DDRGK1 MAST1 AKAP8L GAB1 ACSM3 ZFP14 PRPH B3GNT3 CYP3A7 TCAF1 EMILIN2 SLC25A53 CCNP HES6 SLC7A1 N4BP2 IL23R ZNF213 HSPD1 MYH11 TFF2 BSG ZNF281 SMNDC1 LOX CHTOP AGAP4 OR2S2 SEPHS1 PLSCR1 SLC26A1 HIRIP3 GOLGA2 POPDC1 GIMAP2 TLCD3B HNF4G ATP9A ATP1A1 ZFP3 TSGA10 GBP1 OGDH OR4D2 HEATR6 CLEC16A ANKFY1 LRRC40 TMPO RGS10 MTR GRAMD1C BARX1 ADGRA3 HDAC4 CCL17 LAIR1 KIF26B ACTN2 CIROZ CEP112 AMD1 ZNF540 WEE1 TMTC3 MNX1 ZNF45 ARAP3 FSHB OAZ3 ECPAS NOTCH2 ZNF766 MYH3 THAP1 ZNF563 ZNF564 SEC24D CNGA1 RPP40 STATH NFKBIL1 SBK1 ADM ZNF560 MYT1L IBA57 AMBP GTF3C1 CDV3 UBE2D4 MKNK2 SF3B1 ARHGAP32 ZNF670 FGFR1OP2 AZU1 S1PR2 EID2B ELAPOR2 ADGRA2 PSG9 MAP3K10 FBXO21 ITGB3 INPP4A BCS1L AARS2 ZNF784 PRSS23 ANG NUFIP2 ZNF786 BDP1 BAHCC1 RAD1 AGTR1 IGFBPL1 SHPK EGFL7 WDR25 FAIM KIF15 MAPK7 PIEZO1 SACK1E SCRN3 POU4F1 POLR2E RAB6B ZNF44 ADIPOQ ELP1 ARHGAP5 PDCD1LG2 TMEM97 SH3GLB1 NTN1 ZNF566 SMARCD3 CLEC4F KCNC2 ZNF234 HYOU1 CRIPT LRRC37B ZNF471 COQ7 GRIA2 TMEM131 TMCO4 DNAJA2 FGF5 CLEC4M UTP4 ZNF417 ADAM8 UBR3 PNN ZBTB35 FRAT1 PRDM1 EPHA7 TAF5L KHDRBS1 RBMS1 CFAP410 NUSAP1 CCNT2 NKX3-2 CRB3 LUZP4 MPDU1 ASNSD1 A1CF INPP5B CACNA2D2 FBXO24 SFTPD NUCB1 G3BP1 MSC MARK4 SMARCA5 MBD3L1 SIKE1 TBXA2R IVL ZC3HC1 EDN2 UPF3B RBMX2 LSM2 CNTFR TRIM42 CHRNB2 USF3 POGZ MYH10 ATF2 SUCO IGF2R CTDSPL2 SOX11 IFNGR2 PIGF YEATS2 CSF2 MND1 HOXD9 ZNF630 BAZ1B MCCC1 DMAC2L SLC34A3 KIZ SLC10A3 MUC17 RUFY1 ZNF287 OLIG1 CLDN8 CSNK1E PTPN11 CEACAM3 NR2C2 GFRA4 FOXD3 EPC1 EPN3 KLHL23 TNFAIP8 WIPF1 CCND2 INTS4 OLFML1 PRR14 CYP2B6 ADCY4 CASZ1 ALMS1 TCF7 B3GNT4 HLA-F CDX1 ANO3 UCN3 OSGEPL1 CSNK1G3 CUL7 TSNARE1 TNRC6A SAMD9L TXLNG GNG13 SALL3 SCARF2 CYP4F8 ERCC6 CREBRF NKD1 DKK4 CASKIN2 OGFOD2 ERRFI1 CRY2 MPO PAX1 TRIM17 DOT1L TGFBRAP1 CXCR3 FAM76B CACNA1F VPS4B PIK3CB CLDN4 ANXA7 ZNF484 CACNA1S MC3R ZNF23 LSM14A ANK1 ZNF551 ATP2A3 KLK3 AGAP2 UBR2 PTPN6 FAM181B ZNF629 FGF6 ATN1 DGLUCY OR2K2 EYA4 FANCC LCK ZNF354A POMC MZF1 ZNF704 CYP2C9 APOBEC2 TGFB1I1 NME4 LIMK1 ZNF559 RPS6KA3 ZNF486 SNRNP70 ENTPD8 WDR5 RNF185 TUBGCP3 TNFSF14 GJB2 DGKB JAK3 ELK4 TMPRSS15 STKLD1 MARK2 ENO3 NOP10 ASCC2 TCF15 COL1A1 PF4 MPHOSPH8 RNF141 PHF20L1 WASF2 GMEB1 SFT2D2 PIK3R5 MAP4K2 OR2A12 FARP1 SATB1 TASOR2 PARD6G CPXM1 GGN IFI16 USP47 IDH2 KANSL1L SPAG8 ZNF440 OLFM3 LAD1 CACNA1E TBC1D24 GOSR1 SYNCRIP BZW1 DRD4 DMAC2 TOP3B RPL22 ZNF202 MKRN3 SNTG2 ZNF747 CLEC1B WDFY3 UTP3 PIAS3 ZNF84 TENT4A KRT79 OPTN TEAD1 MPND CD79A P3H1 ZBTB43 SUN1 STK32C GPR21 RXRG JRKL UBQLN4 RALGAPA1 RUNX1 SOCS7 EXOC4 TRIP13 CLHC1 KLK8 CCNJ NRF1 ITGAE TTC21A RO60 RPS6KA6 GPM6A IK ELAVL3 PPTC7 COMT NFAM1 TFAP2A RTF1 FAU UBE2M ADCY1 CYP4A11 DNAJC4 CRY1 ICE1 MLLT3 SOS2 CACNA1H GYPB ZNF473 YTHDF1 TSSC4 ADAMTS6 PSG5 SCAPER CSMD2 TDRD7 TLX1 NEUROG2 MTO1 ADGRE3 HFE HACD2 SMCP SH3BP4 MBNL1 PLEKHA1 RPS6KA2 SGTA SLC4A4 C2CD4B RNF39 WDR27 FLT3LG DEK IL6ST ZBTB6 GTPBP6 KHSRP TADA1 ZNF136 ONECUT2 KRT12 GPR83 PRPSAP1 WDR89 MTCL1 MICAL2 OR1A1 ADRA2B TRMT13 DELE1 MLLT10 CENPL SIRT3 GPR52 EPPK1 UTP15 ERP29 XPO6 SELENOW NPAS3 CFP PFDN6 OTUD3 VCPIP1 ARL4C ARHGEF12 ANKRD13C CYP2A13 CLEC4A AKAP8 VPS41 REST PIK3R2 SPATA3 FDCSP SCPEP1 CCDC70 TRIM36 PRLR PYDC1 MOCS1 SERP2 CEBPB HEPACAM TSC1 BPTF PKM CEP250 TRIM40 PIWIL4 ZNF99 ZNF578 VPS26C CCR6 NAMPT ZNF594 HES1 MYORG ADH5 ZNF776 LY6K TIAL1 MISP ZC2HC1A FAM219A TIMM23 ARTN BNIP2 ZNF607 NCBP3 RAVER1 TIGD6 MASP2 PLEK2 FTSJ3 RERG VAX2 TRAPPC9 ING5 HOPX GCN1 ALDOC LGALSL SMYD4 COL11A2 ZBTB7B FOXC2 MACO1 ZNF582 CALML5 TOP2A BICD1 NACA2 CUX2 SLC25A1 HNRNPH1 ST7 PPP1R26 CENPQ ZNF181 TRUB1 LSR MMP12 IFT81 PRRC2A ETV4 FAM241A HAND2 NEUROD4 A4GNT INHBE PKP3 CNNM3 EFEMP2 PKN1 NOTCH1 HOOK2 GPR62 CLASP2 TOPBP1 ACKR1 MTPAP PGR RELA TBX2 FASTK AIF1 CHRM5 ULK1 TM4SF4 AK9 SERF2 FPR1 MRPS9 SIRT6 TAB1 ZNF253 ASPM SPRTN SNAPC1 CDK14 C2CD2L USF2 RDH14 IL36A PCDHB10 ZNF100 ADRB1 TCF19 ILF3 EPB41L5 FNDC11 ANXA5 CHRM4 PGBD1 RSL1D1 PFAS GUCA1B DHX34 GADD45B LILRB4 XKR6 EIF3H RAPGEF3 CDH16 CD5L SLC5A8 VEZF1 LETMD1 DUSP21 POLL PDE4C SLC25A29 SASS6 PIP5K1A SCN2A ZBTB11 MAPK14 MAP3K2 LMBR1 SLC38A11 CLASRP TAF4 ZSWIM8 CSMD3 L3HYPDH MSANTD2 ITPKC CNOT7 GPATCH4 CACNA1B CCKAR PDCD7 CCR4 NEUROG1 CD7 UBA2 NSD1 IGF1 RNF38 FLNA ARID4A BRSK2 SMARCA4 MDH1 LRRC42 SCYL3 SCN3A YAF2 BEND3 CD300A PCDHGC3 BPIFA2 BROX ATP5PO CDHR5 S100G MEF2B PHAX GDF3 CLPP NCAN SNRPC GAS1 KCTD15 TNFRSF1B CPNE7 SUOX XKR4 COL1A2 HHIPL2 RBPJ GABPA CADM4 ORC2 GZMM CAND1 RSBN1L CACNG3 THAP9 SSTR3 HNRNPC ZNF416 KMT5B MORC2 SOX4 ACIN1 DHRS2 CLSTN1 URB1 NOG ALOX15 MACROH2A2 MB TTC32 ZNF212 SPRY2 ZGPAT DLX6 PDE5A ZSCAN10 MMP14 EML4 EPHX3 CDX4 SRPX2 FTCD ADM2 FIP1L1 CRYZL1 FASTKD1 CRYGC TYR NKAPD1 KLK13 RAD54B RER1 CD40LG KMT2A FAM117B RLF ZNF700 FANCD2 IRX2 DOK1 KCNMB2 SEC23B OSBPL3 TMEM147 CES1 ODF4 ITGA2B NECTIN2 FPGT PDGFB NKX2-8 ZNF764 GID4 MORN4 ARSD ACSS1 HOXA1 KLHL35 CNNM1 TMEM121B SCAF8 AMY2B SYDE1 SRSF10 AOC2 LCN15 CABP2 MKLN1 FAM222A DDOST RHEB ZNF568 ASXL2 MEGF8 FGL1 ZC3H4 MSL1 CCDC174 XRCC1 CHRNA4 PCDH7 ZNF500 SEZ6 CPN2 EIF4EBP2 GRB2 RGS19 ZNF565 LRATD2 AIRIM ZNF418 TXLNB MLNR RIPOR2 U2SURP OBI1 ASGR2 DUS3L SYNGR4 MBD2 UROC1 ZNF606 SLC30A3 PRELID3B LCE2D DLG1 HNRNPA0 RFX3 RARS2 TTI1 PPP1CB MACF1 SERPINB3 KLHL12 TRAP1 PBXIP1 APOOL DIDO1 DNHD1 P3H2 DNMT3B ZNF195 SLC27A5 ZNF91 FCER2 CENPC MAP2K1 CLPS MAPKAPK2 INSL3 HLA-B CKAP4 SEC24A KLF6 MAP3K1 ODC1 POU2F1 ZNF501 SLC17A4 FBXL19 ARNT PCIF1 ZNF18 CBX4 AARSD1 GUCA2A CDKN2D MESP2 RBM12B ATP6V0E2 SIRT7 NOX1 HMGN4 APOH EPHA1 DOLPP1 ADPRM PLAT POLR2B EIF4A3 C19orf18 BCL2L11 ZNF81 SH2B3 SEMA3F CEACAM7 C1S OVOL1 CRISPLD2 AREL1 TRAPPC2 SLC30A2 YPEL2 CDK4 AQP1 BEST2 CCDC198 DDX18 SERPINA11 PTBP1 LMTK2 RAB26 KLHL5 ADH6 CGA PRSS1 TSEN34 ZBTB33 IGFL2 ZNF554 ITIH6 LIFR ZFP37 ZFX POU6F1 GALNT4 CSTF1 TACR2 SMAD5

Column: 41419_2023_5788_MOESM3_ESM.txt--Unnamed_82
Caption: on five independent GBM expression datasets for all the human TFs [33] (Supplementary Table **S2**)  Supplementary Table S2
Genes (959): WASF2 ATP2B4 ZNF596 COPA IGDCC4 P2RY11 EDEM3 MRPS35 ATF3 IL36R GRIA3 ARID4A RAF1 MCCC1 ZFP2 ZNF182 F11R LRRC4 PM20D2 GJA10 AGO4 CEBPG CEACAM7 UNC119 LEO1 ENTPD2 BYSL ST8SIA4 MFAP3 YTHDC1 KIF21B CALR3 FAT2 CEACAM4 ATF6B ARL3 COPS4 ZBTB49 IER5L EIF2S3 HPS4 SF3A1 ATAD3A ANKRD9 WRN TNFRSF21 DOK4 CORO1C GFRA4 NCAPH2 CHRNA3 HCN3 STN1 ZNF92 CLEC16A NFIB ELF5 NACC2 UBE2O ZNF324B DCTN4 PHKA2 PRPF31 KLHL27 UBXN2A MYOD1 UVSSA ZNF516 ZBTB48 EP300 SAMSN1 SMPD3 CTBP2 PCGF1 SH3GLB1 NPEPPS VPS18 FBXL20 MED17 CFAP210 LRFN4 SLC4A2 TSPAN10 RUNDC3A H4C3 DLL4 ZNF599 RHAG PMEL RTP1 ALKBH6 FXR1 EPN3 SDC2 ZNF582 PLLP SAFB2 TBC1D2 C1orf116 NEBL AP5Z1 TCEA2 KAT6B PIH1D2 HOXA2 ZNF500 AKAP3 TERF1 ARHGAP19 AMN MED28 FGD5 RBBP6 RGL2 PRMT5 XAB2 KLC4 NPAS1 ASB7 HOXB5 LDLRAP1 CHD9 CRISPLD1 DDN EIF4G1 ZNF441 CILP2 BTRC RELA DNASE1 CYP11B2 EMX1 POLE BPHL CHRNA4 BCL2L14 ACTR1A NLGN1 INO80 SPNS1 PHF21B NXPE4 TNXB KLHL25 RCC1L DOCK10 NIFK APAF1 LHX3 POLDIP3 ELF2 EXOC3L2 MAFA VAV3 ZNF483 TMED2 NTN3 PMS1 YTHDF2 CMTM5 TFAM RABEP2 LCE1D TYR KRTAP1-3 NCKAP5 ZNF786 KXD1 MMP24 RAB40B TANC2 HAO1 PAIP1 FANCE NADSYN1 OR10H1 RERE LCN1 RFNG TOPBP1 SURF2 KLHDC2 PRSS23 PHTF2 MOB3A MAML1 ZNF274 ZNF283 PRICKLE1 SENP5 MAS1 APOBEC3G BRD3 CD8B LAMB2 SHCBP1 RFC1 TMEM71 BNIPL ATAD2B ZNF10 HLA-C GSK3A CDKN2D CEP170 LRRC47 SOX9 NOG FOXI1 MDGA2 CSE1L USP24 TARS1 CDK3 CXCL13 ZNF565 NUMA1 RHOQ NCSTN ZNF436 FGF18 DROSHA NMUR1 STK36 ZNF660 POLL ADM2 FSHR PPP4R2 RBM12 MAP3K10 SLPI RYBP PPP1R12B CNTRL FERD3L PARVG NCKAP5L PBX1 PIGG FSD1L CTF1 CAVIN1 RGS17 SLC35E2B KIAA0319L KBTBD11 REV3L CBS YOD1 CDK5R1 ANKRD2 KRT27 IFTAP DLG4 SEC24D MST1R CSF2RB TACR1 DNMT3L SPIRE2 ABCB11 CPZ COPS9 BCS1L SOX11 MEFV CHRM4 OPRD1 TEX11 ICA1L TCERG1 ADCK1 NUP214 SF3B4 DIAPH1 S100G ERN2 ACTMAP ZNF219 SETD1A CNTROB ANKRD13B MICU2 CDX4 LETMD1 TRIML1 BRD8 STMN1 BET1 SLC24A4 ZNF354A E2F7 SGCD TMEM106A ZSCAN9 ZCCHC10 ZNF875 JAK3 NKX2-8 PRPF38B GGCX LRRC8E SLC9A6 MED25 TENT4A CKAP4 ANXA1 CNOT2 ELSPBP1 EPHB4 ADAMTSL5 ZNF678 MEX3A HYOU1 ZNF558 CHRNG GABPA SPPL2B TCF4 CEP70 GPX2 TNNI2 NUTM1 CCDC134 KIDINS220 IFRD1 BPIFA1 SH3PXD2A SHOX2 MAPKAPK2 NCOA5 MAN1B1 LSM5 CALCOCO2 GSG1L HAND1 SARS2 CHRNA2 SPX FAM76A RRP8 EPS15L1 KTN1 HAPLN4 AMY2B CFAP410 ZNF793 BEST4 CRX LTA4H NBEAL2 ZKSCAN7 KRIT1 OR2B2 TRRAP STIL PIAS2 PPIL6 PFKM ADGRB1 SMC6 ICE2 EIF5B ZXDB CYP3A4 POLR2G RNF39 ZNF195 VPS26B CCL1 TIE1 LFNG ZNF592 MARF1 CHD6 DHX35 RSF1 HRG LSR BCL2L10 NMRK2 FGF22 ARVCF APOOL CRYGC SLC35A4 FGF6 PURB GPD1 WDR47 IL18RAP ALPL OR8D2 NCR3 YEATS2 SOX12 KIR3DL1 FAM186A HELQ SASH1 PNMA2 SLC2A4RG TTC39A SLC35D3 TMEM33 HOXD9 FOXN2 USP21 ZKSCAN5 AQP6 MAZ CDX1 PDIK1L NR1H4 CEACAM3 CIB3 KCNK7 CCDC117 RS1 DLL3 GNRH2 NOL4 PEX1 FICD MESP2 SV2A STAT5A TMPRSS4 MEPCE DPEP3 PLEKHG1 KRT86 HMGXB4 NOCT BACH2 BPIFA2 ACRV1 GUCA1B CDON ZCCHC2 SERPINA6 ELFN2 ARL10 IMPACT ALDH3B2 USH1G POLR2F AFM DCX DMP1 CD4 LHFPL2 ACSM2B USP12 OR2F2 FGF12 MIMS1 ZNF281 SPINK5 DFFB CLDN9 FURIN TMEM50A RIPK3 MED1 ETV7 SSTR5 TUBA1C MTA3 PPBP MZF1 ASXL1 PTPRK ZNF205 OTUD7A TMEM45A TIMP1 RING1 TES IRF2 SLC17A1 HLA-G INSL4 AGRN ANP32A CHRNE DBN1 BUB1B CCDC9 FEV PPP1R17 HDAC2 INTS4 TRIM23 TRAF2 EMSY KCNK15 PRX PRMT2IP FREM3 GPR17 EIF3A PPM1M ZNF14 POP4 MBNL2 MGRN1 WASHC4 SNX18 NR0B2 SEC61B TRAP1 SYT9 KRT6C ADCY10 MTRFR DUSP9 ATP2B3 PTTG1IP KMT2A RECK ZNF222 TNFRSF13B PTPRA CEP57 INSL3 TGIF1 FNDC3A ADORA2A BRWD3 RXRB EFNB1 CTHRC1 FLNA CCNL2 GRIN2B RFTN2 HPS5 COL4A3 FOXD4 MAU2 CRYBB2 MAPK11 GABRB2 HSPB9 PTGER1 CCDC169 GINS1 NOL8 LUC7L2 OPA1 ZBED4 ITCH GTSF1L SERPINE2 MTHFSD SERINC2 SYNE3 ANXA13 NUCB1 GRB2 ZNF615 FXYD3 BEND3 ZNF626 STIP1 BMPR1A MYOG RCOR3 NR2F6 RPS3 SUMF2 SLC22A17 ZNF57 SPIN3 GLIPR1 CFAP206 NFYB PPIA CSMD2 CNOT3 SLC10A7 CDH16 NFKBIB CHD1 FAM171B EMP3 RHOXF1 CIB2 POU3F2 ZNF692 SIRPB1 TBCD AFF4 GARRE1 CSMD3 MFHAS1 SLC4A3 PDGFRA OLFML1 ZNF772 REST TTC14 INTS13 PNISR RNF138 PTP4A2 BCCIP EIF3H ATP4A SLC35D4 DDX50 PAN2 RSBN1 TAF1A NHLH1 CELF1 BEST2 IFT140 PRUNE2 TSPAN1 NAP1L3 CRHR1 RBM26 SLC22A3 ICAM1 ZNF141 BSN APBB1IP DDIAS CDH15 COPG1 EPG5 ZNF639 FGF19 CNR2 KHNYN ZNF512B ZNF771 WDR45B ZNF804B ITGB3BP GABARAPL1 CHAMP1 PACSIN2 C22orf31 SUPT5H ARRDC2 PRLR HOXB9 BRCA1 HAUS8 ESRRB COL11A2 ARG1 UBAP2L MYDGF DFFA CABIN1 ARHGEF26 PDZD2 SLAIN2 CARD16 INSL6 ATN1 PROS1 MEX3D CDKN2B USPL1 ANKRD26 CACNA1E OSM BCHE ZNF45 DSG3 MED24 ZBTB38 RSRC1 SSRP1 DHFR2 FASLG METAP2 DCUN1D2 EMX2 SP2 CNGB3 CREB1 FERMT2 CHST10 ZC3H13 HRH1 EMILIN1 PDGFB EMP1 RAB25 ZNF532 ZNF761 ZBTB39 PKNOX1 PSORS1C2 USP22 ASB6 CASR ATP2B2 TNK1 RHOJ RBM4B TMEM132D POLR3K PRKX ATL1 DDX42 HAT1 CAMKMT IL6 SLC7A9 TADA1 ZNF117 MYO1F NDP MAP4K3 SLC75A1 SHPRH CBX8 VDAC3 MAGEA11 ONECUT2 SRSF7 TTLL3 C3AR1 RTN4R BARX2 SF3A2 HINFP MED27 CYP27C1 ZNF496 CBLN1 FDX1 CD34 GNL3 MYO9A EVI2A COL1A2 HEYL ZFP14 POMT1 PACRGL ZNF524 BRD1 POU2F3 KLHL28 COX20 ZNF530 ANKLE2 C6orf141 ADAM12 TBC1D10A IKZF4 ASCL1 PORCN DDX52 UBE2D3 ELANE PAK1 TBC1D8 ANKRD1 NKAIN1 TMEM204 CASP4 KCNN1 ABCG5 TMCO1 NCBP2 MS4A1 HNF1A IFT56 C4orf36 GRM6 TRIM28 ZNF804A PAX6 TACC2 CDC42BPB NKX2-2 TIMM8A LTN1 BTBD2 CCNI MED20 SLC16A9 VIPAS39 SH3TC1 C9orf40 MFAP3L CCL22 ACSF3 CHRND ZNF518A RHO IFI16 ACSS3 GUSB DBT GBE1 RWDD2A ZNF112 AMOT PDZD8 ZNF273 ZNF382 MACF1 CHERP TRIM4 RBP3 GPR25 COCH LIM2 ZNF766 SCML1 DLX4 EPHB2 PLK1 CYP3A43 SPOPL SH2D3A BMERB1 RNASEH1 DRD5 CXCR5 STAB1 ZNF134 PLEK HCFC1 ERRFI1 ZSCAN16 C2orf42 PITX3 HES1 RDH14 KMT5B HERC1 HELZ2 UBALD2 B4GALNT2 ADAM30 SLC4A5 CPT1A FANCL DPYD MPHOSPH6 PRRX2 F5 ASPRV1 METAP1 IFNGR2 TPPP CSTA S100P YIPF6 DCSTAMP LRATD2 LUZP4 BCL2L15 CYTH2 ZNF395 LPAR6 GCLM MASP1 VPS9D1 ZNF148 KAT2A SMAD6 BFSP1 PDCD2L TMEM94 GLA ADRA2B GMEB2 PAXIP1 MESD ZNF548 GTPBP4 UNC45B CHI3L1 RHOC STK38 DOHH C3orf62 ZIC1 GPR152 OSER1 SIGLEC9 GNB2 UPF2 MICU3 HAMP ZNF711 CREBBP ADRB3 PNN CDR2L HTRA2 EXOC4 TULP3 SPINK4 DNASE1L3 SYDE1 ORM1 CALML5 CNTLN PAK4 PDE9A COX6B2 VWC2 SKI ZNF837 B3GALT5 SCN3A SPTAN1 CDC42BPG CACNA1B DUSP15 CD79B GPBP1 SPIB ZNF708 CPSF6 CLDN6 BROX ACOT11 ECE1 CMTR1 ZNF555 LENG8 STARD10 RPL30 TMEM25 TSPAN13 ZNF629 C1RL ZNF805 OTC EPB41L1 GJD2 CCDC126 CNTN3 OR7E24 PPAN P2RY6 MYG1 CBL OPA3 RCOR2 DSE AGR2 CRIP1 ZNF107

Column: 41419_2023_5788_MOESM3_ESM.txt--Unnamed_83
Caption: on five independent GBM expression datasets for all the human TFs [33] (Supplementary Table **S2**)  Supplementary Table S2
Genes (956): LYLDT1 FOXD2 KIAA0513 RPL37 LRFN3 TAF5 FGFR3 RAB11FIP2 ARHGAP45 FBXO32 KDELR2 NUBP2 CBX2 GRB10 LRRC32 ANXA2 CWF19L1 CREBRF WASF1 MITD1 NUCB1 CXXC1 LY96 PMEPA1 SLC38A5 WNT6 GRHL1 WDR17 MGAT4B ZNF20 MEOX2 RGS19 CD82 CSMD3 TEKT5 FMO1 ZNF136 IL13RA1 CEP85 YTHDC2 SMIM11 SUPT20H UBE4A SLC19A2 TRIM13 CAMK4 FOXO4 KDM1A MAGEH1 LCE5A ZBED8L RASAL2 NLRP3 ALPL POLDIP2 PCGF1 RNF166 TRIP10 AHSG SFTPC DDOST SLC18A2 ZNF354C KRIT1 SUCNR1 AGAP1 LCE1C PAPPA TRPM4 ZNF512B CCNB1 H2AZ2 L1CAM ZNF784 KIAA0753 ARHGEF16 LRP4 VMP1 EN2 SPATA32 ACTL7A GPR4 CYBB PROSER1 VAV1 SNRNP27 TMEM178A CDX4 DCP1A ZNF236 STH TRPV6 FUT1 CCN6 PDIK1L EPB41L5 POP7 SELENBP1 SHCBP1 ZNF184 CRYGA P3H4 SCMH1 SRSF6 NPAS1 TNMD EPN1 WASF2 SKIL AGL AQR MUC3B TNPO1 CBLC LHFPL2 ZNF669 KAT7 ZBED5 RNF207 SLC25A18 RORC LILRA4 SPOP SIGLEC9 NF1 FCER2 RUVBL1 RFX3 TTC3 CEP41 TCF20 HAPLN2 C14orf93 GINM1 MYL2 CACNG8 CLIP3 DORIP1 KRTAP2-4 TRPV1 EIF4G1 KLK11 COL18A1 MTARC1 NUP160 SH2D2A DYNC2H1 OTUD7A COL5A2 SH2D3A ADNP2 FKBP6 SLC27A2 GNB2 LSM5 ZNF787 KRABD4 TGFBRAP1 THAP2 DDX21 RWDD2A KLRK1 BFSP1 ORM2 NSD3 DAPK2 B4GALNT3 CTTNBP2NL ZNF711 HSFX1 ZNF205 ZNF112 PEPD NUDT10 KCNMB4 ACAD8 YPEL1 NFIC AIRIM CTPS2 ACTB DBN1 ACADVL TNK2 OR3A1 DPH3 GPATCH1 UPF3B ADRB3 REG1A ABCA1 FOXI1 EXOSC9 HDGFL3 MRPL39 TAS2R1 TNIK EVPL BGN PRPF39 POMC ZNF26 PIAS4 DLL3 VIPAS39 SPAST MON2 PPP1R14D RTN2 INHBE ARAP3 NXF1 ZNF793 ACBD6 CPE DRD5 THBS1 LEPR CABIN1 MLEC POLI EPHX3 FUBP3 GATA1 PRKD3 STK32C TSPOAP1 PRKACA SPRY1 MTX2 AMPD3 ADAM20 ZKSCAN7 RPS6KA3 OR2S2 CNOT1 CTRC ZNF763 ADAM2 SLC25A3 NUP54 EXOC2 CDK9 DSEL JCAD ZCCHC14 ARPC1B IL36A LRP5 KLHDC3 ENAM TAF1C ANXA3 BPIFA2 AKT1S1 ADAT1 AIM2 NUAK2 CCL19 METTL21A LCN1 CEACAM21 LRRC43 SH2B1 NISCH PACSIN3 MAGEA4 SMARCC1 SERPINB1 LPAR6 FMO4 MSRB2 PATZ1 HOXD4 CUL4A BKGD DCAF1 GPS1 DPYD ZNF384 ZCCHC17 EP400 NPAT ROCK2 STON1 UXT SLC30A9 NMI CCIN AGPAT1 SEC14L2 PTPRZ1 NFRKB SEC61A2 TRIM9 GGA3 SMAD3 MAZ AVP FAM181B PTBP1 CDC34 RPL23 PRSS53 SUMF1 MIDN PTPN13 CDSN MAFA TNFRSF1A VPS9D1 PTPRA ARHGAP28 BMP15 PTPA MIXL1 CASP5 IMPACT BCL9L MED1 CEP70 VAX2 MAS1L CRCT1 OLFML2A HOXC4 PTCD3 PIGL IKBKG HNF4A FAM117B STIM2 MBD2 SURF2 TSPAN3 APOBEC2 F8 SOX13 MC3R ASNSD1 BUB3 BRCA2 TACO1 TRMT61A C1QBP ZNF175 URB2 PGAP4 HBQ1 CHRNA2 CCND1 TMCO2 CHRND MBD1 DHRS13 GTF3C3 KCTD20 CYP2A13 COX6B2 SFTPB ZNF429 GLUD1 RFNG DGKA NFKBID ATP4A ID4 ALOX5 ZNF14 TGFB3 RC3H1 CLDN18 DLK1 PLIN2 LY9 LYZL4 CLPP SLC28A3 CDC37 NMU LAMP5 CALML5 UPK1B PCDHGC3 RBCK1 SAFB2 CCL25 BLTP2 NPPA CAV3 HMGN1 RBMX2 IL7R GTF3C5 C11orf58 NR4A1 SRSF1 FARSA CSTF3 EIF1AX COPA ZKSCAN8 HLA-F CBY1 DCAF7 HIC1 FOXN4 CGAS MPIG6B ERCC5 LILRB3 SLC25A36 ZNF599 UMOD SGIP1 CHRNA4 IL18R1 CKM SRRM1 ZBTB33 NELFA RFTN2 TCF7L1 FSTL1 LDB2 KPNA6 CSH2 TMEM121 CEACAM3 DROSHA PRPSAP1 BBS12 EML4 CDK8 TADA1 ZNF417 HAUS5 ZC3H18 TPRG1L BAIAP2L1 MICAL2 RPIA CNKSR1 FMOD TUBA1B GTPBP4 ABCA5 ENPEP NOVA1 NCOA2 KCNQ4 LIME1 SLC27A3 MAP2K7 VPS39 ERO1A ELF2 TICAM1 LIG1 PAPSS1 WDR5 ADPRHL1 ELAC2 FUT6 GLCCI1 SERPINA7 EXOG AKR1C1 CRYBG2 GTF3C2 CHRM1 NDOR1 SLC52A3 DRD2 TEKT1 CCDC191 EIF4E FBLIM1 BLTP1 PPP2R2D STMP1 ILRUN AMHR2 SLC7A9 RCN1 SP4 KLK3 ATF1 SH2B3 ASCL2 PPP1CC MR1 ACSM3 ZNF721 PKN2 ZNF567 IFT74 ESR1 CEP44 USB1 ZNF564 MAP3K13 IVL BRWD3 SPNS1 CEBPD CEMP1 MTF2 TCERG1 IKBIP C16orf82 NTAN1 S100G EPHA4 BTN2A1 TIGD3 RDH10 QRSL1 P2RY14 RBP5 TTF1 OR10H5 CLASP2 RUVBL2 PIF1 CPB1 CXCR5 NPM2 IKZF2 ACER1 ANXA9 ARHGEF7 ZBTB21 LEO1 ZNF99 STK36 SLC7A1 ZNF709 MSANTD2 SBK1 ARSJ TBR1 ZNF124 SCN3A RFX4 ING3 ADM2 VAC14 KLF13 GNB1L TPO CYP20A1 COQ7 TGDS CEP192 RTN3 GNL2 RGS12 STRBP FBXO43 CD22 SRSF2 MGA MLANA JAK3 TRIM29 P2RY4 RCE1 TWNK GAL3ST2 PXMP2 GRK4 GLRB FHL1 LETM1 NCAPH PKIA ZMYND11 ERO1B KCNA2 MSH6 DNAJA4 NPPC TTC7B SOX5 BAG6 HNRNPU CSF1 ALPK1 LRTM2 FABP4 RBM39 RAB27B TRPC1 CNNM2 ZPBP RALGAPA1 IRF3 POLE2 MYL10 KIR2DL4 PTGER3 MAMLD1 NFXL1 ADCY7 FETUB RBM24 ZC3H13 EML2 HDAC7 TAF1 ZNF34 ZNF507 UGT2B10 KAT6B DUSP21 CHMP5 RCSD1 NUDT8 ATP13A3 L3MBTL1 SLC16A3 MASP2 TPSG1 NOC3L SMAD7 NFE2L2 ADGRA3 CSNK1E GSTM4 FOXP4 RFC4 PLAAT3 ARID3A USF2 PGF HNRNPDL SYN1 MSN CRP DOCK7 CAPRIN1 LRRC8A CLDN4 CDC42EP1 USF3 TSKS ZNF398 MMP21 PIKFYVE PLEKHA4 CASC3 ELFN2 POU6F1 OR51B5 SLC25A43 SNX13 NIBAN1 INSL3 SIRT2 POP4 GEMIN5 DMWD SOX4 SMOX SCAMP4 ZNF85 HEPACAM GPR173 DNAJC2 CEBPE CORIN TSPO2 PDCL GNAO1 TCF3 BPIFB2 STOM FAM163A PLIN3 AGXT ADRB2 OR51I1 NEK6 IRF1 WBP2 SLC22A11 MDGA2 CLC STX1A ZNF468 FABP6 TMTC2 CYP26B1 RBFOX2 PPP1R9B GAR1 MIS18A TACC3 AAMP ZNF708 PCDH8 PRKD1 GTPBP3 TSSC4 CDK5 ZNF213 SLC30A4 FNDC8 SUV39H2 PPP2R3A CCNT1 STAG3 C22orf15 SLC39A1 DCTN1 ZNF10 CFAP70 PKD1 IP6K2 ZNF461 SNTB2 BLK ZNF581 VCPKMT TRMT10B GOSR1 MEX3A CHST10 SPMAP2 PKD2L1 FEM1C KLK8 ZNF558 ZNF318 FNBP1L SRMS COL7A1 PSMB2 OTUB1 HDAC1 WDR19 KPNA2 CYTH2 CNGA1 MNX1 EDN3 SLC25A40 VN1R1 PLEKHF2 NBPF20 ZNF488 SHKBP1 CLDND2 ZNF283 FAM90A1 ZNF302 RESF1 GAST IRF4 B3GNT3 CST1 PDE9A ZNF202 PGBD1 ZFAT DHX36 DPF3 HMGCS2 DDX5 SUGP1 IHH MUC20 GLMP RUNX1 ADGB NR1D2 RBMXL2 PMS1 PARD3B SNRPA1 DYSF ZNF525 XKRX KDM4B ZNF146 TFCP2 KCTD12 MMP24 COL4A1 DFFA SLC47A2 UCN KLK12 EIF4G3 CHRNG NOP56 KRCC1 CACNA1I ZNF560 HSD17B3 TTLL5 PNPLA2 USP32 ZCCHC10 CNTRL ACIN1 LAMC2 BPTF AAK1 TMEM97 TP53I13 SKA1 UTS2R APOBEC3B TMIGD2 HTR3B EVX1 ZNF764 EBF4 CRTC1 ZNF630 AGTR2 PKP4 DNAJC3 TPP1 ZNF337 ZBTB22 DR1 CYP3A5 ZDHHC22 ZNF610 DEFB119 ECE1 SBNO2 ATP2A2 CHD9 ADD1 LMAN2 VGF APOM AGO3 COX10 C8A OOEP RIN2 KLHL7 UBC NAA35 ELF3 PARP14 TMEM161A MAP4K3 ORAI2 RETSAT GOLGB1 KIF1C TAF1A NAP1L5 STUB1 FBXO15 POLD1 ZNF549 ST3GAL2 NMBR HES5 TNNI1 UST TRNT1 SMARCD1 EEF1AKMT3 ASB4 TMEM190 JOSD1 HTR1B ATP6AP1 TTBK2 RALGPS2 OSGIN1 SCRIB PTGS2 MCAT ILF3 GZF1 ZFP90 UCN3 BTBD7 CNPY3 SPC24 CHAF1A ZNF274 CD276 TRIM24 ZNF420 ZNF777 MSL2 MTF1 GABRQ ZNF473 HR MMADHC SDE2 BCHE PIM3 ZNF805 UBE2E3 CLHC1 DNASE1L2 ZSCAN12 PTGER1 SOX11 FBXO11 EPHA1 SERPINH1 PSG6 GPATCH11 SKI SNX15 DCC DSN1 NCF4 SLC43A3 PCNX4 CSF2 PRLR ZNF786 XPO5 TRIM33 TSC1 C6orf52 OR10A2 SLC51A GLYAT EPRS1 SETDB1 ST6GALNAC4 NBN SEMA6B NBEAL2 ZNF335 SCTR TSPYL4 AKR7A3 ZNF415 ATF7IP2 TIPARP TLE1 PPY DEDD DRP2 ZFC3H1 G3BP2 SOBP GALNT13 TTC21A UBXN7

Column: 41419_2023_5788_MOESM3_ESM.txt--Unnamed_84
Caption: on five independent GBM expression datasets for all the human TFs [33] (Supplementary Table **S2**)  Supplementary Table S2
Genes (953): TGFB1 ELK3 KRT7 GCG ACSL3 SIRT1 ZNF285 MIDEAS CYTH1 C1GALT1C1 TOM1 UMPS FXYD1 DYNC1H1 MAZ S1PR2 NPPC SURF6 UBR2 CDK8 NR2F1 ATP2A2 SLCO3A1 ZSCAN12 ZNF766 IFT22 DDX10 TMCC1 MAGEF1 HBS1L CACNA2D3 OARD1 NCOA6 EEA1 COL5A2 SLC6A4 FOXN4 ABCC4 FBLIM1 TNRC6B TENT4A RBM42 CD19 MTF1 IARS1 BLM ARL5B PRG2 HELLS C21orf58 TGM3 GJA4 LDB3 PVR EPOR TP53INP2 HIGD1B GPN1 PPP4R3B TADA1 TLX2 POLD1 CYP3A7 PTTG1IP RUNX2 DYRK4 NKAIN1 SLC38A6 PSMB9 TRAK1 CRHR1 KRT5 PBRM1 TRIM15 GABRR2 DAB2 DHX34 RBBP6 INHBB CBX5 KIF2C GTSE1 MYC NEBL SPI1 WDTC1 PDGFB MYH7B PLEC PLXNB1 MYO9B NOX1 GJA1 GABARAP ROCK1 SP100 ARL3 TMEM67 MGST3 AKAP4 NR4A1 RAD54L2 RPGRIP1 CSN3 GPR52 ATOH1 DNAH1 OR8K3 PRSS27 CASP3 CHD8 MRPL38 RRH ATP4A TMEM214 SCAND1 CFLAR ESYT2 C4orf17 RFXANK IL17D PRPF31 TJAP1 UBE2J2 ISLR HCAR2 CCDC63 SHPRH NUP62 PPP1R26 NXF1 TMEM190 RBM7 PRRT2 COPE ZNF85 DNMT3B ABCF3 NCOA3 ROBO2 BMP3 SCAMP4 CRABP2 SPN B4GALT1 CEP192 MARCKSL1 CSTF1 MAPKBP1 SLC6A14 SUN1 RAB3C BMP15 TMEM207 EVX1 SGK1 HSDL1 RNF144B SOX12 EDC3 RAB34 UBXN7 COPA PDPN GIN1 ZFP36L2 GPX7 PODN MAP3K4 SYCP1 ADM2 FAM221B ZNF606 CCT4 ZCCHC10 ALDH3B2 IVNS1ABP POLR2E ZNF557 SLC23A3 SPINK5 PKN2 ZNF281 ZNF83 CENPQ SREK1 KRIT1 ZNF57 SETD5 RUSF1 EPN3 DGAT2 TMEM259 NES ZNF175 H4C3 RBAK ATF6B LIG3 NFATC3 HCN4 PTTG1 RAD21 MBL2 TLE1 ATP2C2 ADCY4 RTN3 GGT6 ADGRA2 DMAP1 ADRA2B YY1 PATZ1 CRTC2 RHPN1 DCN TRIM6-TRIM34 CCDC93 KLHL24 AASS LRRC43 CSF2 SETD4 AHNAK2 CCNL2 SON GAS1 TREX2 TMEM125 CHI3L1 HOMER1 IL6 SAXO1 C5orf15 ZNF417 ACTR6 PREX1 CENPB SLC3A2 HOXD9 H2AX RSBN1 TUG1 SEMA4D GTF2F1 HOXA6 RIC1 EPG5 CCDC117 PTPRZ1 PSG1 EPPIN MST1 SCUBE1 EML4 PTGER3 SNAI2 ZMYM6 RGMA UBXN4 CIMAP1A UST GARIN4 ATAT1 FARSB ATP2A3 SMAD9 NOL4L TNFRSF21 ZEB1 CHD7 ZIC3 ZSCAN9 IRF1 UPK1B DNLZ DCLRE1C HIC2 CSTB ACRV1 MFF TFF2 PKNOX1 CEP290 EDEM2 PLCG1 USP36 YJU2 SLCO5A1 SEC22A AFP NET1 TUBA8 NADK2 CSF1 CFTR IL1RAPL2 MAVS CABP2 ALPK3 ZNF507 MLLT10 DEFB1 TAAR5 ATP5PD GM2A NIPBL COG2 CLIC5 TXLNA SRRM1 SMYD1 CDHR5 CAP2 UQCC2 OBI1 ZCCHC14 OPRPN ANKRD12 NACA2 CA1 MSN ERAL1 BOD1L1 HSF2 NRSN1 CDH5 KANSL1L APAF1 PLEKHH3 AZU1 CHRNB2 S100PBP ADNP2 PARP10 ICA1L GABBR1 TRIM23 HOXA1 SNCAIP PRICKLE3 CLCN6 HSPA13 GRIN1 VDR POU3F2 TNNT3 TAF15 DMRT1 GML ZNF117 TFAP4 TSKU MFHAS1 ZNF302 NOVA1 COL1A1 ASGR2 SERPINA1 TOP3A ABCB6 SFTPC RFWD3 ZNF41 SLC22A8 CRISP1 DCC GLUD2 SALL3 SFSWAP CNMD FGF21 MTREX TMEM187 POGLUT1 HLA-G CSMD3 NASP CEACAM1 DPY19L2 TMEM71 SNRNP27 MSL2 CLDN16 LIX1 KIFC1 C15orf61 GRHL2 ANTXR2 RAMP2 HPS4 LTB4R2 F3 PRSS23 ACTL8 CRHR2 ALG10B RCE1 OR10A5 ESRRA BCL2L14 KCNB2 LSM14B YOD1 APOA5 ZNRF4 GORAB BTNL8 SGK3 ANKLE1 SGMS2 EID2 PASK ATP6V0A4 ZCCHC24 SLX4IP HNRNPUL1 TOPORS SLC17A4 HR MC1R SMARCD1 B4GALNT4 NCAM1 CBLC ZNF114 TMEM68 SLC22A14 LUC7L2 TPPP2 PAX2 DIDO1 SLC25A37 NR3C1 LARP7 GRK3 MYEOV JUND CCDC126 TNFRSF19 PHF20L1 RPGRIP1L YEATS4 EFS TFR2 NLE1 MORF4L1 ANKLE2 KCTD12 ZNF784 ASB4 RPL7A SRP72 PTK2 ZNF555 RAB27B POLRMT ELAVL3 CLPS ZNF30 MISO1 CACNG2 CEACAM5 C3AR1 CDC42BPA KLK10 STK35 POLA1 CLCN3 RAD51AP1 CIDEC SLC35F5 ACBD4 EXOC5 ZNF25 DEDD2 ZNF534 STARD3 HERC3 GTPBP1 GSPT1 COX6B2 ZDHHC15 CASP8AP2 TRIM35 ANKRD2 CDCA7L GGNBP2 EVPL DCAF7 EML2 ZBTB35 PRG3 CLIC3 KIR2DS4 AZIN1 TSPAN32 UBE2G2 ZNF334 VASH2 RDH14 VASH1 C1QTNF6 PARD6A EPHA2 PYGM MXI1 EXO1 LUZP2 EGFR OR6V1 GADD45A ZNF43 USP47 ZEB2 SLC8A3 ORMDL2 KLHL11 CTSW MEGF8 SMAD5 SOCS1 TM2D1 TEX13B CD93 TEAD2 HEXB CYP2R1 STIL CXCR5 LAX1 PCDH1 SBK1 ZNF823 NCAPD3 HDAC4 KIDINS220 MISP NLGN4X RCOR1 RANBP3 TMEM128 NDEL1 ATP8B3 EPM2AIP1 EYA4 SLC16A2 EZH1 TDP2 ZBTB24 TMEM169 NFIA ALB ZHX2 ZNF140 BCAR1 NSD2 CRLF2 ARPC4 MAP2 ST3GAL6 PCDHGB6 DSCAM SOAT1 CNNM2 RAPGEF6 TPR TSTD2 ZNF420 GYS1 EXOC3L2 CA7 DLL3 HMX1 KDELR2 VIRMA MAGEB2 YLPM1 JUNB ITGA2B OCRL PPP2R5E SAXO6 GRIK2 SLC26A7 VASN PPARA ZNF248 ZNF8 HEATR6 PSAT1 MACIR SLC36A3 FOXG1 TFEB TSNARE1 GABRG3 ZNF583 MBD5 EIF4A1 GPR83 LYG1 SRSF4 GP9 SUSD3 ATF2 PTCH1 AGTR1 ALPI LCA5 STXBP4 GJA5 LRRC49 GTF2H1 VEZF1 AFF2 CAPN1 SHQ1 CER1 CST1 SENP8 CTNNBL1 ZZEF1 MIMS1 CDR2L SLC25A27 TNFAIP3 SLC9A2 KCNH4 FOXO3 SLC39A1 DRD5 TET2 C8orf76 WDR47 TCF4 ATRIP SLC35F1 SLC35E1 PTMS ZXDB SEC61G NSUN7 SLC5A5 XBP1 KLHL23 GPR171 ZNF669 SIDT2 ADGRG6 THEM6 ZNF787 MUC1 CC2D1B HTR3B RARA SIGLEC6 ZSCAN26 IL36A ZNF700 GRIN2D NTSR2 KEAP1 DMWD GNG4 RPL3L TCIRG1 CNPY4 CASP10 MEX3A ERP29 CHRM4 MRPL41 MVK SNAPC4 HSH2D IL4R RIOK2 F11 SOD2 OR10H2 CRYAA TTBK2 KLF1 LIN7B ARHGAP35 TNC GNA13 ARL4A RFX4 C2CD4B HACE1 ZFYVE16 ADAM30 PCMTD2 CHMP2A FNDC3B DNASE1L2 ST6GALNAC1 ADSL WDCP PGPEP1 SALL2 ANKRD6 ZNF573 CHERP C4orf46 SHCBP1L ETS1 ABL2 LPO PHF21B RUSC1 BECN1 LAMB2 EPN1 NR1D2 DDX6 IL18RAP SMC5 NSMAF TBC1D30 CEACAM21 RINT1 CCHCR1 ADPGK HES6 ZAP70 ZNF275 WEE1 ABCA8 CALML5 MID1IP1 CARD14 ZNF584 DSTYK MAPK6 ELF5 RARS1 MTFMT PURG DCX LHFPL2 ZC3HAV1 DCP1B ZNF99 CDK9 AIM2 TMEM145 CBX3 ACTB CHD1 CHRND TMEM266 ADAP1 CPNE7 FOXA2 MED12L COX6A2 SPRYD3 DPYSL3 LSM6 ALDH2 HSF4 PTH2 SOX18 CCKAR CCT7 SLC39A12 FGF6 ZNF45 SYN2 TNXB OPTC TPBG PRKCG SIRT3 SIX4 NOL4 LRIG1 C14orf93 ACTMAP LY6G6F P2RX2 ZNF558 CAST DIXDC1 PUS1 B4GALNT3 ATXN3L NDP FGF18 SERPINB3 REEP5 CACNA1H TRRAP TGFBRAP1 SERPINB13 SPRING1 STK32B RLF SCN2A MCAT PPP1R14B RALGPS1 EPS15 TRIM56 XPO4 C1RL VIPR2 IL13 AIP KLHDC7A CNN2 MAN1A2 LIAS DDX20 NFYA SF3B2 FAM222A MED12 RAB11B IQCE SNRPA1 CIRBP AP1M2 SOX4 NOTCH4 CLCN1 P2RX6 PPP1R17 USP7 CYP2E1 EPO GALNT5 NR2E3 TAS2R50 MTMR4 TAS2R10 AURKA TMEM131L RBM45 NMRK2 ZNF622 TEX10 NIN NFYC ABHD16B ZNF546 KLC3 CCNT2 SHOX2 CCDC40 RNASEL CTCF ZC3H4 WRN REG1B TUBB4B POLR2I WWP2 PRMT5 SDAD1 KDM4A WNK2 PEX10 ZNF671 AGRN SNRNP70 PRRX1 GALNT13 RXFP3 SEPHS1 FXYD6 PYM1 KRABD4 NMUR2 SIRPA UNKL DPP8 MTERF4 CRY1 MAGEC3 MINDY2 PNN CD79A KCNA3 E2F2 F7 PGBD1 LRP4 CHCHD4 TTC21A KMT2C KRTAP4-1 BCS1L EMSY TYR IER5 EIF5B HOXC9 ZNF775 XAB2 USP34 ZNF510 CCL5 MSL1 LIMCH1 MTNR1B INTS12 PLVAP TRIM24 ZNF180 CLASP2 CACNA1I CHIC2 NXPE4 MACROH2A2 ZNF446 TRIM27 OR2B2 KHDRBS1 NBEAL1 SPAST TACR1 C17orf100 PIDD1 POLQ ZNF81 IK PITPNC1 TSPAN12 GIPC3 IL17RE C2orf42 PRRT1 ERLIN1 ZNF565 TRAP1 DOK4 IL3 NPR3 FRY KPTN NEUROG1 WDR35 CEP104 ZNF660 GRN ZNF710 CSNK2A1 REEP6
